Paper: PMC7710311
Gene lists read by software from the paper's tables and supplementary files (Rummagene). Names were converted to human gene symbols, whatever the organism studied; row order is not kept.

Column: jciinsight-5-136093-s045.xlsx-CD8_-_MC_high-Gene
Caption: supplemental Table 3
Genes (80): TNFSF4, KRT7, SOWAHA, IFI27, MCOLN3, PIP4P2, IL17RB, GNAO1, EPSTI1, RSAD2, GCNT2, SOAT2, MYO1B, RXRA, CCL17, USP6NL, VNN2, RIGI, GNAL, SYDE2, CCR4, CCNI2, GPR34, FOXP3, SMPD3, DDX60, IRAK3, IFIT5, RASGRP3, IL13, STAT4, IGFBP5, IFI44L, IFI44, SOX4, IGFBP3, CALD1, CD86, ALOX5, MT2A, MX1, RGS9, IL6, GPR55, P2RX5, FEZ1, CMPK2, ITGA1, EGLN3, NCF2, PRKG2, RHOU, LGALS9, HERC5, CLEC12A, MAN1C1, RASSF4, GALNT3, ABTB2, DNAJC5B, MTERF2, NFKBIZ, SAMD9L, BASP1, FRRS1, ZC3H12A, DDX60L, IFIT3, C1orf162, ACKR3, ODAPH, TNFSF15, ACVR1C, NLRP3, TNFRSF11A, SAMD4A, IFIT1, RLN2, MOB3B, NEXN

Column: jciinsight-5-136093-s045.xlsx-CD8_-_MC_low-Gene
Caption: supplemental Table 3
Genes (117): PTMS, BRSK2, ANK1, CCL3, RAB11FIP5, HMOX1, ITGA9, KCTD15, SHISA2, FCGRT, ITGAX, ANKRD35, WHRN, POU2AF1, PRSS23, VSIR, LILRB1, TBXA2R, P2RX7, UBXN10, FGFBP2, APOBEC3B, ADGRL2, SH2D4A, KLRC1, ELAPOR1, RAB36, SHC4, NRGN, CRIM1, HDAC11, HAVCR2, CYRIA, LYPD3, GAS7, GZMH, AIF1L, GZMB, PIK3AP1, SPRY2, NICOL1, ZSWIM6, PHETA1, CTBP2, RAB38, LGALSL, GNLY, TNS3, SETBP1, ADD2, LBH, ACVR2A, SMOX, TXNDC5, SVIL, ANKS1B, VAV3, JAG2, RCN3, TMEM238, FAM20C, GOLM1, C10orf67, THBS1, CEP112, KIFC3, DOK5, VWA1, CD276, PRAG1, CST7, SLC12A8, RHOB, CCL4L2, ADTRP, TJP2, CRTAM, GBP2, SNX9, RAMP1, RUSC2, NKG7, PITPNM2, EMP1, SERPINE1, LAG3, PTCH1, CIMIP2B, F5, CARMIL3, IFITM10, PDCD1, FCMR, CD72, UBASH3B, ADGRG1, SNX18, TSPAN13, CCND1, MOXD1, TBX21, MB, PPP1R26, MTSS2, DPF3, SLC37A2, MAP3K6, PLD1, TEAD3, IGF2, CCL4L1, IL10, ARHGAP42, KRT18, GIPC3, CCL4, NRN1

Column: jciinsight-5-136093-s045.xlsx-CD4_-_MC_high-Gene
Caption: supplemental Table 3
Genes (187): SLC18B1, PTPRK, CAMK2G, PMAIP1, CALD1, ETS2, TMED8, ALCAM, PSMB8, RAD50, B4GALT5, NCOA7, TRAF4, NCF2, EPSTI1, RGL4, CASZ1, PIGX, ADAMTS4, MIIP, FOXP3, RTP4, MT1E, AIF1, SAXO4, PLAU, PAQR8, USP18, GLRX, APBB1IP, GCNT2, RASSF3, TNFRSF25, IL17F, ANXA2R, IL17RB, TMEM229B, EZH2, NFIX, ARL4A, NMI, IFI44, CD274, MX1, EEF2K, STAT5B, FKBP5, DNAJA1, TNFSF15, SPON2, CAMK4, IDH2, TGFBR1, ULBP2, IFIT1, CCDC141, PI4K2B, SCARB2, IGFBP5, GOLGA7B, RAB29, NFKBIZ, RDX, LY75, IGFBP3, PARP12, MT2A, CYB5B, SMARCA2, UBE2L6, GBP1, DDX60L, SOX4, ALG2, CEACAM1, MGLL, CCR4, SAMD4A, SEC61B, CD48, CCR5, CYSLTR1, RSAD2, CEP135, NCOA1, MAP3K5, KDM1B, ERAP2, SLAMF7, MYO1B, FAR2, MARCKSL1, ITGA1, EMB, VNN2, CASP7, ANKRD27, IPCEF1, GCH1, KLF5, NIBAN1, IRAG2, MAPKBP1, INSIG1, HTATIP2, NEXN, RGS14, ACSL5, C1orf162, PAK3, IFIT3, XPO6, ESM1, PIK3R5, FLVCR2, UNC119, DDX60, TNIK, USP6NL, LDB1, DENND11, DDHD1, PRDM8, CMPK2, IFIT5, EGLN3, RASGRP3, EMILIN2, CLIC5, PREX1, MGAT4A, TRIM22, IFI44L, ELF4, GRAP2, RBMS1, POU2F2, TMEM64, TP53BP2, CCDC85B, ACOXL, CACNA1D, TOX, UXS1, MOB3B, AHRR, PHF14, DPP4, SLC37A3, AGPAT3, GBP3, FEZ1, DENND5A, TTC32, DNAJA4, IRF2BPL, CISH, STAT5A, GPR55, NEK7, TET3, PRKCD, THEMIS, KLF3, RAB21, PIK3CD, ZC3H12A, ACKR3, GAL3ST4, STAT4, PTP4A3, CD86, CHDH, TRAF3IP2, P2RY8, P2RX5, NLRC5, IRAK3, TPMT, MT1G, CD44, KRT7, RHOBTB3, SMPD3, EEA1, TNIP1, PDE7A

Column: jciinsight-5-136093-s045.xlsx-CD4_-_MC_low-Gene
Caption: supplemental Table 3
Genes (202): SUSD6, PFDN5, CITED2, ETS1, TGFBR2, RIN3, MAP4K3, ARNT, CRIP1, CRELD2, FCMR, TNFRSF1A, CYP1B1, SMCO4, NDFIP1, VWA5A, VGLL4, HEG1, CD276, GZMM, BBS12, LAG3, SLC12A6, PTCH1, SNX9, CRIM1, UAP1, CD6, CEBPA, PDE1B, PELI1, SH3BGRL3, CEP15, CD28, ZNF275, CTSA, ELK3, C12orf57, FGFBP2, NPDC1, MEF2A, LRRC8B, MAP3K6, TARS3, CTSW, TPST2, ARHGAP21, CEACAM21, ANK1, IL1RAP, BCOR, SFMBT2, MFGE8, CD52, P2RX4, PTMS, CXCR5, CIMIP2B, EMP1, PPP1R26, ABCA2, CST7, LCLAT1, FAM3C, GZMB, LGMN, APOBEC3B, IL10, VSIG10, TSHZ3, ASB13, LATS2, MAPRE2, AFAP1L2, PRSS16, SLAMF6, PCDH12, PTPN6, CTSB, RAMP1, CHSY1, LYPD3, SIT1, ZSWIM6, PLD1, ELAPOR1, IRF4, BZW1, NOTCH1, MICAL2, FMOD, ADGRG1, TRAF5, ACVR1B, KANK3, ITGA3, DSTYK, TJP2, ITGB5, RNF19A, ZNF778, GBP2, FKBP11, ADAM17, STXBP1, F5, CCNYL1, FXYD5, HECA, HDAC7, FARP1, TIMP1, SEL1L3, HDAC5, SCPEP1, SLA2, TXK, ZNF697, PIK3AP1, JAZF1, ARL8B, WDFY2, PLPP5, ATP6V1C1, ZBED2, INPP5A, SDCBP, HOPX, ADTRP, C1orf198, PITPNM2, ANKH, PCSK6, FMNL2, PRDM1, JAG2, BMP2K, TNS3, GTF2I, DPY19L1, PRSS23, HIVEP2, RCN3, FBXO11, TM9SF3, PLEKHB1, SLC26A2, FLT1, SH3RF1, SLC35H1, ALS2CL, TRIM8, CTNS, HCST, RAP1B, HVCN1, MCL1, KIFC3, ACVR2A, PDCD1, ARL3, IRAK1, AEBP1, VSIR, SLC12A9, ZNF229, SARAF, UBASH3B, CEP112, P2RX7, NME7, KLF9, DOK5, WSB2, PPP1R13B, TNFAIP8, ADD2, ARID3B, SETBP1, OTUD1, CST3, OTUD7B, ZNF853, SNX18, CBLB, LRRC8C, IRAK2, DDR1, STXBP5, INSIG2, RAB11FIP5, SLA, TIPE2, MOXD1, SPRY4, TEAD3, HAVCR2, NEDD9, LGALSL, SLC16A7, HIPK3, IGF2R
